Paper: PMC5504716 (part 1 of 3)
Source: Rummagene, which extracts columns of genes from supplementary tables. Genes are given as human symbols even where the study used another organism, and not in the table's order.

Column: 12967_2017_1252_MOESM2_ESM.xlsx-Table_S5_Gene_Sets_AML-NR-Unnamed_8
Caption: was performed. Cell suspensions (from viably frozen cell suspensions) were stained as previously described [**2**]  Additional file 2. Supplemental tables
Genes (14): PIK3AP1, EPS8, ACP2, ATF3, ERCC2, ERBB4, ABR, ADAM8, TCIRG1, ERCC1, AOC1, LILRB2, SPRED2, RIN3

Column: 12967_2017_1252_MOESM2_ESM.xlsx-Table_S5_Gene_Sets_AML-NR-Unnamed_9
Caption: was performed. Cell suspensions (from viably frozen cell suspensions) were stained as previously described [**2**]  Additional file 2. Supplemental tables
Genes (28): G6PD, MUC1, ABR, JDP2, RRAS, SPRED2, SHFL, ZC3H12A, FHIP1B, AXIN1, ADA, LILRB2, PRAM1, ERBB4, MAP1B, ERCC1, AOC1, TCIRG1, PI4K2A, ERCC2, EPS8, RIN3, ACVRL1, MITF, ACTN4, RXRA, ADAM8, RPS6KA1

Column: 12967_2017_1252_MOESM2_ESM.xlsx-Table_S5_Gene_Sets_AML-NR-Unnamed_10
Caption: was performed. Cell suspensions (from viably frozen cell suspensions) were stained as previously described [**2**]  Additional file 2. Supplemental tables
Genes (34): TBC1D2, YOD1, FOS, ERBB4, RXRA, IRF9, MAP1B, MAP3K3, PI4K2A, SHFL, CCL3, TCIRG1, SLC35C1, ADM, LILRB2, RPS6KA1, RAB8A, CXXC1, SPRED2, ATP6AP1, ADA, ACTN4, ABR, RAB20, ETS2, NOTCH1, ADAM8, ERCC2, MAD1L1, AOC1, FES, H4C4, ACVRL1, PRAM1

Column: 12967_2017_1252_MOESM2_ESM.xlsx-Table_S5_Gene_Sets_AML-NR-Unnamed_11
Caption: was performed. Cell suspensions (from viably frozen cell suspensions) were stained as previously described [**2**]  Additional file 2. Supplemental tables
Genes (36): SHFL, ADA, ACTN4, ADAM8, RGS19, TBC1D2, CCL3, MAP3K3, JDP2, ETS2, ACVRL1, FGR, MAD2L2, ADM, H4C4, RPS6KA1, CEBPB, DEFB125, ABR, SLC35C1, SPRED2, RXRA, MITF, SIPA1, AXIN1, FOS, MAD1L1, FES, LILRB2, RRAS, SRF, PI4K2A, GAA, TCIRG1, RAB8A, PRAM1

Column: 12967_2017_1252_MOESM2_ESM.xlsx-Table_S5_Gene_Sets_AML-NR-Unnamed_12
Caption: was performed. Cell suspensions (from viably frozen cell suspensions) were stained as previously described [**2**]  Additional file 2. Supplemental tables
Genes (41): RXRA, LILRB1, AP2A1, AXIN1, ALAD, PREX1, SIRT2, MAP3K11, PRAM1, FGR, TBC1D2, MAD1L1, ADAM8, VPS11, ETS2, SBNO2, RPS6KA1, ZC3H12A, MITF, ACVRL1, ACP2, MAD2L2, RRAS, ACTN4, FES, GMIP, MAP3K3, RGS19, JDP2, LILRB2, VEGFA, RAB8A, ADM, CCL3, PI4K2A, UNC13D, DYSF, FOXO4, TUBB4B, ADA, HMG20B

Column: 12967_2017_1252_MOESM2_ESM.xlsx-Table_S5_Gene_Sets_AML-NR-Unnamed_13
Caption: was performed. Cell suspensions (from viably frozen cell suspensions) were stained as previously described [**2**]  Additional file 2. Supplemental tables
Genes (38): FEM1A, AXIN1, ADAM8, ATF6B, MYO1F, FGR, PI4K2A, TBC1D2, FES, DDX41, MAD1L1, GRK2, MAP3K3, BCKDK, ADA, MEF2D, MYH9, PREX1, ADM, RRAS, TCIRG1, ACVRL1, ATP6AP1, ATF3, HPS1, PRAM1, ZC3H12A, STXBP2, CCL3, ADCY4, ALAD, FLNA, CCDC22, MAP3K11, ACTN4, RXRA, JMJD6, GMIP

Column: 12967_2017_1252_MOESM2_ESM.xlsx-Table_S5_Gene_Sets_AML-NR-Unnamed_14
Caption: was performed. Cell suspensions (from viably frozen cell suspensions) were stained as previously described [**2**]  Additional file 2. Supplemental tables
Genes (48): FES, SBNO2, ZC3H12A, ATP6AP1, STOML2, RAB8A, MEF2D, FOSL2, ALOX5, CCL11, CCL3, CXXC1, FGR, MITF, TADA3, PRAM1, GAS6, STX11, HMOX1, MAPK7, FHIP1B, MGAT1, GLMP, MAD1L1, PREX1, AXIN1, LILRB1, ACVRL1, MAP3K11, IRF9, ADA, ACTN4, RXRA, ADAM8, IDUA, FOS, AP2A1, FOXO4, RAB20, GRK2, MYO1F, H4C4, RRAS, NBEAL2, GMIP, MAP3K3, TRAF7, IRS2

Column: 12967_2017_1252_MOESM2_ESM.xlsx-Table_S5_Gene_Sets_AML-NR-Unnamed_15
Caption: was performed. Cell suspensions (from viably frozen cell suspensions) were stained as previously described [**2**]  Additional file 2. Supplemental tables
Genes (52): GRK2, CARM1, IRF9, PRAM1, SIRT2, CCDC22, CCL3, LILRB4, AP2A1, DDIT3, ZC3H12A, FOSL2, ALAD, CCL11, MAD1L1, ADA, FOS, SREBF1, ANKRD11, CLEC10A, ARAF, RAB8A, HBZ, FES, ADM, MAD2L2, MITF, MAP3K3, AXIN1, ADAM8, RXRA, CXXC1, FGR, GMIP, FOXO4, ALDOA, STXBP2, SPI1, PYCARD, STK25, WDTC1, TRAF7, DYSF, ACVRL1, MAP3K11, PLD2, STX11, GIT1, PPT1, SBNO2, CBX4, CAMK1

Column: 12967_2017_1252_MOESM2_ESM.xlsx-Table_S5_Gene_Sets_AML-NR-Unnamed_16
Caption: was performed. Cell suspensions (from viably frozen cell suspensions) were stained as previously described [**2**]  Additional file 2. Supplemental tables
Genes (56): STOML2, HMG20B, MITF, CCL11, ADM, CCL3, PREX1, MAP3K11, FOXO4, FLNA, ADAM8, ARAP1, FOS, KAT5, AP2A1, KLF13, APOA2, UNC13D, FGR, MYO1F, ALAD, TRAF7, RAB8A, CLEC10A, MAP3K3, H3C6, LAMTOR1, GLMP, SBNO2, S100A4, ALDOA, TFE3, LILRB1, MEF2D, SRF, FEM1A, TYROBP, MMP19, ARAF, GAB2, TNFSF13B, STK25, SMARCA4, AXIN1, ZC3H12A, RXRA, PYCARD, ARRB2, MTHFR, FES, MAD2L2, ATP6V0B, SIRT2, PRAM1, GADD45B, MCRS1

Column: 12967_2017_1252_MOESM2_ESM.xlsx-Table_S5_Gene_Sets_AML-NR-Unnamed_17
Caption: was performed. Cell suspensions (from viably frozen cell suspensions) were stained as previously described [**2**]  Additional file 2. Supplemental tables
Genes (59): HMG20B, FGR, GRK2, MYO1F, STX11, MAD2L2, C5AR1, RBCK1, SIRT2, ITGAM, TNFSF13B, RAB20, LILRB4, ADCY4, AP1B1, SMARCA4, SNAI1, GIT1, KLF10, ADM, APOA2, ZNF622, STK25, LAMP1, PYCARD, ANXA11, RXRA, MAP3K11, MYH9, ALOX5, MAD1L1, MTHFR, MYD88, DDX41, CCL11, SBNO2, FOXO4, MEF2D, MAP3K3, FES, TFEB, SIPA1, CARM1, CCL3, KAT5, ZC3H12A, ALDOA, FLNA, FOS, IRF9, GLUL, TUBB4B, AXIN1, ATP6AP1, H3C6, MMP19, MITF, STXBP2, SRF

Column: 12967_2017_1252_MOESM2_ESM.xlsx-Table_S5_Gene_Sets_AML-NR-Unnamed_18
Caption: was performed. Cell suspensions (from viably frozen cell suspensions) were stained as previously described [**2**]  Additional file 2. Supplemental tables
Genes (64): LILRB1, UNC13D, PREX1, ADM, SREBF1, FES, ARAF, IRS2, RAB20, GADD45B, FOS, AP2A1, ZC3H12A, GNG3, USP19, SIPA1, TRAF7, CCL3, DEFB125, H3C6, PPP1R9B, CEBPB, ALAD, PRAM1, MYD88, S100A4, FGR, PRELID1, ARAP1, TFE3, FEM1A, APOA2, PYCARD, CCL11, AXIN1, RNF126, LGALS9, YKT6, RBCK1, MAD2L2, SRF, CARM1, HCK, MAP3K11, AP1B1, STK25, SIRT2, WDTC1, FAM20C, G6PD, MYO1F, GRK2, RAB34, FOXO4, SUMO3, ZNF622, CXCL2, ARRB2, HMG20B, STX11, ADCY4, ATP6AP1, TNFSF13B, GLMP

Column: 12967_2017_1252_MOESM2_ESM.xlsx-Table_S5_Gene_Sets_AML-NR-Unnamed_19
Caption: was performed. Cell suspensions (from viably frozen cell suspensions) were stained as previously described [**2**]  Additional file 2. Supplemental tables
Genes (58): TNFSF13B, GAS6, MITF, TADA3, MSR1, FOS, NOTCH1, MYO1G, ADCY4, CCL3, ADM, TGFB1, STK25, GLMP, H4C4, IRS2, MMP19, MYO1F, SMARCA4, NAGPA, BSG, STXBP2, FES, IRF9, TRAF7, TUBB4B, H3C6, ALDOA, SIRT2, NFKBIA, TESC, USP19, PRELID1, ARAP1, STX11, PYCARD, FOSL2, MYH9, STK11, SASH1, CCL11, TYROBP, LILRB1, SPI1, GRK2, S100A4, PREX1, GIT1, ARAF, RBCK1, MAD2L2, KAT5, ARRB2, NR4A2, HMOX1, ARHGAP4, MAP3K11, FEM1A

Column: 12967_2017_1252_MOESM2_ESM.xlsx-Table_S5_Gene_Sets_AML-NR-Unnamed_20
Caption: was performed. Cell suspensions (from viably frozen cell suspensions) were stained as previously described [**2**]  Additional file 2. Supplemental tables
Genes (56): ZFAND2A, FOXO4, MYO1F, MYO1E, H4C4, GAS6, ARRB2, STK25, APOA2, C5AR1, TRAF7, SMARCA4, MITF, ALAD, SIRT2, TUBB4B, HMOX1, DEFB125, SPI1, FLNA, LRRK1, CARM1, MYD88, CSF1R, CCL11, TADA3, IRS2, NOTCH1, AP2A1, DDX41, SBNO2, KLF10, ZC3H12A, STOML2, NLRP4, FES, ADM, GPS1, STX11, FGR, UNC13D, MAP3K11, AP1B1, SOCS3, PLD2, ATP6AP1, NAPA, ADCY4, PYCARD, ARSA, CCL3, NFKBIB, FOS, MAD1L1, NFKBIA, GNB2

Column: 12967_2017_1252_MOESM2_ESM.xlsx-Table_S5_Gene_Sets_AML-NR-Unnamed_21
Caption: was performed. Cell suspensions (from viably frozen cell suspensions) were stained as previously described [**2**]  Additional file 2. Supplemental tables
Genes (63): VPS11, ZNF622, KLF13, FOXO4, PREX1, ASGR2, RNF126, MYD88, TADA3, NR4A2, CEBPB, FOS, DGAT1, AP1B1, MYO1G, SNAI1, MITF, MYH9, IRS2, LAT2, MYO1F, NFKBIB, CARM1, MAP3K6, ALAD, TYROBP, SUMO3, SIPA1, FEM1A, SPI1, CLEC10A, ADCY4, PRELID1, GAB2, SRF, MTHFR, BCL3, UNC13D, FES, GAS6, SOCS3, G6PD, MAP3K11, TRAF7, CCL11, SIPA1L2, ZC3H12A, TNFSF13B, CCL3, GNG3, MAD2L2, GNB2, LILRB1, ALDOA, STK25, PYCARD, ATP6V0B, CDKN1A, FLNA, C5AR1, FOSL2, AP2A1, SBNO2

Column: 12967_2017_1252_MOESM2_ESM.xlsx-Table_S5_Gene_Sets_AML-NR-Unnamed_22
Caption: was performed. Cell suspensions (from viably frozen cell suspensions) were stained as previously described [**2**]  Additional file 2. Supplemental tables
Genes (63): PYCARD, ATP6AP1, SLC3A2, IRS2, TRAF7, ARRB2, CCL3, MAD2L2, ADCY4, MYD88, GNG3, CCDC22, H3C6, KLF13, SIRT2, ATF3, PRELID1, HMOX1, TPST2, BCL3, MARK4, FGR, CAMK1, MUC1, JUNB, NR4A2, NFKBIA, SMARCA4, C5AR1, FES, SRF, FLNA, PLD2, ZC3H12A, MMP19, GIT1, STXBP2, LILRB1, GAS6, SECTM1, STOML2, FOXO4, TYROBP, DDX41, TGFB1, PLK2, GAS7, ADRM1, CCL11, TADA3, SASH1, OSBPL5, GAB2, PREX1, CARD19, APOA2, DEFB118, SBNO2, NOTCH1, FEM1A, VPS11, SNAI1, ZNF622

Column: 12967_2017_1252_MOESM2_ESM.xlsx-Table_S5_Gene_Sets_AML-NR-Unnamed_23
Caption: was performed. Cell suspensions (from viably frozen cell suspensions) were stained as previously described [**2**]  Additional file 2. Supplemental tables
Genes (63): MYO1E, SMARCA4, UBE2O, ATP6AP1, MAD2L2, GAS6, FES, ARAP1, JMJD6, MUC1, LRRC4C, SOCS3, YKT6, CCL11, TPST2, FOXO4, SPI1, ZFAND2A, LILRB1, STXBP2, VEGFA, KAT5, SLC38A2, GADD45B, AP3D1, GPS1, GPI, FGR, TRAF7, FLNA, TGFB1, SASH1, FAM20C, SIPA1L2, ARAF, SIRT2, ZNF622, LAT2, STK25, PRELID1, ARSA, BCL3, ATF3, CCL3, THBS1, G6PD, NOTCH1, NR4A3, SBNO2, DDX41, TADA3, CCDC22, AP1B1, MYO1F, NLRP4, LAMP1, WDTC1, UNC13D, MYD88, MYO1G, ZC3H12A, ATP6V0B, FEM1A

Column: 12967_2017_1252_MOESM2_ESM.xlsx-Table_S5_Gene_Sets_AML-NR-Unnamed_24
Caption: was performed. Cell suspensions (from viably frozen cell suspensions) were stained as previously described [**2**]  Additional file 2. Supplemental tables
Genes (63): ARAF, DDX41, GADD45B, FGR, THBS1, SEMA4A, ADAM15, GAS6, FOXO4, MTHFR, ZNF622, BCL3, JMJD6, CCL3, CRLF2, ATP6V0B, SASH1, STK25, ZC3H12A, CD300E, KAT5, TGFB1, MYH9, PYCARD, ARHGAP4, TNFSF13B, NR4A3, MAP3K6, CARM1, PIM1, NOTCH1, CIAO3, PREX1, PLK2, LGALS9, TIAM1, PIP5K1C, SIPA1L2, ARRB2, TADA3, NR4A2, SREBF1, G6PD, LILRB1, RBCK1, TRAF7, MAFB, VPS11, STOML2, GAB2, PLOD3, CBX4, ADRM1, FOS, SOCS3, PRELID1, FLNA, MYD88, CSF1R, ATP6AP1, DEFB125, MAD2L2, APOA2

Column: 12967_2017_1252_MOESM2_ESM.xlsx-Table_S5_Gene_Sets_AML-NR-Unnamed_25
Caption: was performed. Cell suspensions (from viably frozen cell suspensions) were stained as previously described [**2**]  Additional file 2. Supplemental tables
Genes (66): CAMK1, ICOSLG, YKT6, IRF7, PYCARD, SIGLEC9, ZC3H12A, SRF, ST3GAL2, BAG1, MYO1G, CIAO3, USF1, SMARCA4, ATP6V1F, CXCL2, ATP6V0B, PRELID1, NR4A3, GAS6, SNAI1, SOCS3, TADA3, IRS2, ARRB2, STK11, GFRA2, VSIR, LILRB1, CLEC10A, AVPI1, ZNF622, FOS, NAPA, ALDOA, FES, KAT5, DDX41, HMBS, TRAF7, FLNA, MAD2L2, ATP6AP1, ARAF, SECTM1, PLK2, LILRB4, FGR, USP19, LGALS9, ADCY4, TGFB1, PHOX2A, NBEAL2, STOML2, UNC13D, MYH9, STK25, THBS1, SBNO2, GAK, ARAP1, FEM1A, NFKBIA, LRRK1, FOSL2

Column: 12967_2017_1252_MOESM2_ESM.xlsx-Table_S5_Gene_Sets_AML-NR-Unnamed_26
Caption: was performed. Cell suspensions (from viably frozen cell suspensions) were stained as previously described [**2**]  Additional file 2. Supplemental tables
Genes (61): TNFSF13B, KAT5, FOSL2, FEM1A, CBX4, ADCY4, PIK3R5, MYH9, RHOC, MYO1E, STXBP2, ATP6AP1, CDKN1A, SIRT2, CCL3, SHKBP1, ZFP36L2, NR4A2, USF2, STK11, STOML2, SBNO2, MYO1F, CXCL2, SIK1, C5AR1, ATF3, TADA3, SREBF1, ARAF, CRLF2, LGALS9, PRELID1, IRS2, RBCK1, PYCARD, THBS1, LILRB1, TRAF7, ITGAM, WDTC1, PREX1, CAMK1, MYD88, FLNA, TGFB1, GIT1, HMOX1, NFKBIB, BAG1, FOS, NFKBIA, NR4A1, ZC3H12A, ADRM1, APOA2, GRN, UNC13D, ATP6V0B, CLEC10A, CCDC22

Column: 12967_2017_1252_MOESM2_ESM.xlsx-Table_S5_Gene_Sets_AML-NR-Unnamed_27
Caption: was performed. Cell suspensions (from viably frozen cell suspensions) were stained as previously described [**2**]  Additional file 2. Supplemental tables
Genes (66): STK25, CYFIP1, KAT5, SIK1, MYD88, HMBS, KLF13, CXCL2, TBC1D9B, GNG3, TGFB1, STXBP2, ZC3H12A, SIRT2, BAG1, SERPINA1, LILRB4, VSIR, TYROBP, WDTC1, LILRB1, GAB2, GAS6, PYCARD, CRLF2, FOS, ARHGAP4, ARAF, ATF3, PRELID1, TADA3, TNFAIP3, SBNO2, AP3D1, SRF, FLNA, ZFP36L2, IRS2, ADCY4, P2RX1, FOSL2, ARRB2, CCL11, SECTM1, PKM, SPI1, TIAM1, ATP6V0B, KLF10, GADD45B, C5AR1, CBX4, RNF152, SREBF1, BCL3, CAMK1, ALDOA, CARD19, SIGLEC9, TPD52L1, ICOSLG, ARAP1, MTA1, CEBPB, JMJD6, ZNF622

Column: 12967_2017_1252_MOESM2_ESM.xlsx-Table_S5_Gene_Sets_AML-NR-Unnamed_28
Caption: was performed. Cell suspensions (from viably frozen cell suspensions) were stained as previously described [**2**]  Additional file 2. Supplemental tables
Genes (61): ICOSLG, UBE2O, JUNB, TBC1D2B, TFE3, CD14, ZC3H12A, FGR, STXBP2, COMT, UNC13D, FOSL2, ATP6AP1, SASH1, RCC2, KAT5, ZNF622, GLUL, CAMK1, SMARCA4, MYD88, HMOX1, FOS, STK25, ARRB2, IER3, APOA2, ARAF, EXOC7, MYO1E, BSG, GADD45B, FLNA, SERPINA1, USP19, AVPI1, CD300C, BCL3, LPAR3, GIT1, SIRT2, GAS6, IRS2, MTA1, MYO1F, SEMA4A, CXCL2, LILRB1, CARM1, ATP6V0B, SPI1, TLN1, CARD19, PYCARD, RUVBL2, PLD2, STX11, TNFAIP3, PKM, NOTCH1, BID

Column: 12967_2017_1252_MOESM2_ESM.xlsx-Table_S5_Gene_Sets_AML-NR-Unnamed_29
Caption: was performed. Cell suspensions (from viably frozen cell suspensions) were stained as previously described [**2**]  Additional file 2. Supplemental tables
Genes (65): ATP6AP1, MYO1E, BCL3, KAT5, SRF, USF1, FAM20C, FOSL2, APOA2, ATP6V0B, ATF3, TGFB1, CAMK1, PYCARD, UNC13D, SIRT2, HCK, TYROBP, EXOC7, MYD88, CCDC22, IRS2, FLNA, TRAF7, SUMO3, ARRB2, ANKS1A, GAS6, PPP1R9B, LRRC4C, CLEC10A, BID, LILRB1, MTFP1, ICAM1, LAT2, C5AR1, SBNO2, TNFAIP3, OTUB1, CD14, SECTM1, MAP3K6, ATP6V1F, VSIR, RIC8A, ADRM1, TNFSF13B, NFKBIA, ZNF622, AP3D1, GADD45B, DRAP1, FOS, DTX4, PLD2, VEGFA, SASH1, CARM1, RBCK1, MYO1F, DGAT1, NOTCH1, STK11, PKM

Column: 12967_2017_1252_MOESM2_ESM.xlsx-Table_S5_Gene_Sets_AML-NR-Unnamed_30
Caption: was performed. Cell suspensions (from viably frozen cell suspensions) were stained as previously described [**2**]  Additional file 2. Supplemental tables
Genes (69): NOTCH1, IER3, SIPA1, RHOC, NR4A1, APOA2, GAS6, C5AR1, MYO1G, MAFB, DDX41, SRF, UNC13D, GFRA2, SBNO2, ANXA11, FOS, PPP1R9B, LILRB1, ICOSLG, ADCY4, FOSL2, MTFP1, CAMK1, ANKS1A, PLD2, SH3BP2, FLNA, VSIR, MUC1, BID, MYO1F, STX11, KLF10, NTSR1, HSF1, ADRM1, HMOX1, TNFAIP3, SREBF1, PLOD1, DAP, TGFB1, GAB2, DOT1L, LILRB4, ARSA, GADD45B, RELT, CBX4, TRAF7, MYD88, NINJ1, PIK3R5, ARRB2, PIP5K1C, EXOC7, GPX1, STX5, ZC3H12A, USF1, PPP2R1A, ARAF, ATP6AP1, KAT5, STK11, MYH9, PYCARD, RBCK1

Column: 12967_2017_1252_MOESM2_ESM.xlsx-Table_S5_Gene_Sets_AML-NR-Unnamed_31
Caption: was performed. Cell suspensions (from viably frozen cell suspensions) were stained as previously described [**2**]  Additional file 2. Supplemental tables
Genes (76): SASH3, SOCS3, KLF13, C5AR1, CBX4, THBS1, SIRT2, SRF, CEBPB, FOSL2, RPS6KA4, MUC1, ARAF, PLXND1, RBCK1, ARRB2, CYFIP1, PHOX2A, VEGFA, SBNO2, OTUB1, PPP6R1, APOA2, PRELID1, TESC, CAPN1, BCL3, SERPINA1, FEM1A, OSM, ZFP36L2, TGFB1, NTSR1, FLNA, SMARCA4, USF1, ZNF622, MTHFR, ZC3H12A, MYD88, HSF1, NFKBIA, AP3D1, ADRM1, PYCARD, CD300C, IER3, CAMK1, DSPP, SIGLEC9, SIPA1, SREBF1, NOTCH1, FOS, STX11, SUMO3, STK11, BSG, VPS11, NCSTN, GAS6, DEFB118, LAT2, HBZ, TPD52L1, RELT, SPI1, ATP6AP1, DGAT1, BMP3, EPN1, MYO1F, MARK4, PTPRE, PIK3R6, HCK

Column: 12967_2017_1252_MOESM2_ESM.xlsx-Table_S5_Gene_Sets_AML-NR-Unnamed_32
Caption: was performed. Cell suspensions (from viably frozen cell suspensions) were stained as previously described [**2**]  Additional file 2. Supplemental tables
Genes (70): ICOSLG, LILRB1, JMJD6, TFE3, RCC2, NFKBIA, PYCARD, STK11, PKM, CAMK1, RARA, RHOC, IER3, BCL3, GAS7, ATP6AP1, PLD2, CXCL2, ENC1, ARAF, RAB4B, C5AR1, CSK, TYROBP, ADAM15, GFRA2, POR, NOTCH1, ZC3H3, RASGRP4, GAS6, NUAK2, CAPNS1, GNB2, SMARCA4, ALOX5, RAB20, BMP3, THBS1, ARRB2, UNC13D, MED15, MUC1, ZNF622, SBNO2, CD4, DOK2, SUMO3, SIRT2, RBCK1, ZC3H12A, SPI1, SIPA1, PLOD1, VEGFA, TNFSF13B, NCSTN, GADD45B, PDE4B, DDIT4, SERPINA4, TGFB1, NR4A3, HCK, GPX1, ATF3, CDKN1A, IRS2, MYO1G, ICAM1

Column: 12967_2017_1252_MOESM2_ESM.xlsx-Table_S5_Gene_Sets_AML-NR-Unnamed_33
Caption: was performed. Cell suspensions (from viably frozen cell suspensions) were stained as previously described [**2**]  Additional file 2. Supplemental tables
Genes (67): BAG1, ARHGAP1, THBS1, TNFAIP3, VEGFA, OS9, ICAM1, ICOSLG, SEMA4A, LILRB1, NCSTN, RNF126, ARHGAP4, PYCARD, LGALS9, GPX1, SASH3, TGFB1, MYD88, GSDMD, CEBPB, NFKBIB, PPP6R1, JMJD6, PKN1, BMP3, RBCK1, SBNO2, PLD2, SREBF1, PPP1R9B, ATF3, PDE4B, WAS, ATP6AP1, ZFHX3, PHOX2A, LPAR3, DOT1L, VSIR, MUC1, STK11, GAS6, KLF13, LRRK1, OSM, GAB2, CCDC22, IRS2, SLC39A3, SIRT2, NOTCH1, CAMK1, CYFIP1, P2RX1, MTCL2, TIAM1, ARAF, GFRA2, C5AR1, GNG3, ZC3H12A, STX11, RPS6KA4, BCL3, VPS11, SOCS3

Column: 12967_2017_1252_MOESM2_ESM.xlsx-Table_S5_Gene_Sets_AML-NR-Unnamed_34
Caption: was performed. Cell suspensions (from viably frozen cell suspensions) were stained as previously described [**2**]  Additional file 2. Supplemental tables
Genes (68): STK11, ARHGAP4, CD4, CSK, LGALS9, MUC1, ZFP36L2, THBS1, CEBPB, VEGFA, USF1, NR4A2, OSM, ADRM1, ARF5, FURIN, STXBP2, GNG3, NFKBIZ, KAT5, C5AR1, DDIT4, RHOC, CDKN1A, NCOR2, PHOX2A, TLN1, BMP3, ARRB2, SNAI1, ATF3, SRF, RBCK1, CAMK1, IRS2, DGAT1, GAS6, SIRT2, TGFB1, LILRB1, ARSA, CXCR4, TYROBP, SGSM3, UNC13D, NOTCH1, PYCARD, MYO1F, GADD45B, LAT2, ATP6AP1, MAPK3, CYFIP1, SASH1, AP3D1, JAK3, NOCT, AVPI1, PIM1, MYD88, MTA1, FOS, GFRA2, GPI, LOXL3, PIGT, LRRC4C, SREBF1

Column: 12967_2017_1252_MOESM2_ESM.xlsx-Table_S5_Gene_Sets_AML-NR-Unnamed_35
Caption: was performed. Cell suspensions (from viably frozen cell suspensions) were stained as previously described [**2**]  Additional file 2. Supplemental tables
Genes (71): TNFSF13B, PLK2, SNAI1, GPI, GADD45B, NFKBIA, HSF1, JMJD6, TNFAIP3, RHOC, CEBPB, CARD19, TBC1D1, ZFP36L2, AGTRAP, APOA2, ICAM1, NAPA, CXCL2, ICOSLG, RUVBL2, NTSR1, MAPK7, RPS6KA4, IER3, GPS1, SMARCA4, PIGT, UNC13D, CD4, MUC1, P2RX1, NOTCH1, GATAD2A, SIRT2, LRRC4C, ARAF, GRN, MSR1, UBE2O, MTHFR, MYD88, IRS2, TGFB1, BCL3, RELT, GNG3, RARA, SRF, SHKBP1, WDTC1, ARHGAP1, TFE3, ZFAND2A, THBS1, MAPK3, C5AR1, SREBF1, RANGRF, TNFAIP2, PHOX2A, GAS6, XYLT1, ARHGAP4, ARRB2, LAT2, NOCT, EXOC7, GNB2, VEGFA, KLF10

Column: 12967_2017_1252_MOESM2_ESM.xlsx-Table_S5_Gene_Sets_AML-NR-Unnamed_36
Caption: was performed. Cell suspensions (from viably frozen cell suspensions) were stained as previously described [**2**]  Additional file 2. Supplemental tables
Genes (66): BCL3, P2RX1, CDKN1A, ANKS1A, HCK, INTS1, PIK3R5, HSF1, GPX1, CXCR4, CD14, G6PD, POR, LILRB1, JMJD6, ZFAND2A, MAP3K6, ZNF622, CNP, SBNO2, VSIG4, MED19, LAMP1, MUC1, ZFP36, SREBF1, RUVBL2, POU2F2, PYCARD, GAB2, SMARCD3, GADD45B, MAP2K2, ARHGAP1, STK11, PIP5K1C, ARHGAP4, IER3, SGSM3, MACROH2A1, C5AR1, NFKBIA, CD4, TNFAIP3, NTSR1, UNC13D, ATP6AP1, MYD88, TIAM1, ADRM1, SASH1, CD300E, SPI1, TGFB1, MYH9, ARAF, EGLN3, NBEAL2, GNG3, UBE2O, SIRT2, CTSB, KLF13, VPS11, HMOX1, ARRB2

Column: 12967_2017_1252_MOESM2_ESM.xlsx-Table_S5_Gene_Sets_AML-NR-Unnamed_37
Caption: was performed. Cell suspensions (from viably frozen cell suspensions) were stained as previously described [**2**]  Additional file 2. Supplemental tables
Genes (66): ATP6AP1, ARID5A, NTSR1, CD14, TPD52L1, MTCL2, PIK3R6, SEMA4A, QSOX1, CNP, AGTRAP, GAS6, VPS11, GPS1, SOCS3, SMARCA4, PSMC4, NFKBIA, NACC2, SLC26A6, G6PD, NR4A3, MYD88, COMT, SIRT2, CRLF2, ZFHX3, EIF4EBP1, TP53INP2, PPP2R1A, OSM, CAPN1, CEBPB, RUVBL2, LILRB1, NAPA, TIAM1, TNFAIP3, PRELID1, CSF1R, TNFSF13B, NBEAL2, BMP3, MYO1G, MAP2K3, CDK16, ARHGAP4, GADD45B, NOTCH1, PLA2G2F, PLK2, TGFB1, KLF10, GPX1, ARRB2, LRRC4C, IRS2, THBS1, SASH1, NCSTN, MYO1F, ATP6V0B, UBE2O, NFKBIB, KLF13, PYCARD

Column: 12967_2017_1252_MOESM2_ESM.xlsx-Table_S5_Gene_Sets_AML-NR-Unnamed_38
Caption: was performed. Cell suspensions (from viably frozen cell suspensions) were stained as previously described [**2**]  Additional file 2. Supplemental tables
Genes (69): CAPNS1, DLL1, NFKBIB, LAMP1, IL11, PLK2, DOK2, NR4A2, EGLN3, MAP3K6, AP1M1, PIK3R6, ATP6AP1, MYD88, LPAR3, YKT6, KLF13, CRLF2, NACC2, CDKN1A, BAG1, OSM, CSK, MYH9, TYROBP, BLOC1S1, TCF25, CYC1, COMT, PYCARD, GPI, CHCHD2, HMOX1, RELT, SEMA4A, VSIG4, NFKBIA, TGFB1, PHKG2, IRS2, NINJ1, STX11, GPS1, SMARCA4, LILRB1, SOCS3, CD4, CYFIP1, SIPA1, UNC119, FURIN, UNC13D, SNAI1, BID, ARRB2, SPI1, CSF1R, ICAM1, SIRT2, THBS1, NEURL1, MAP2K7, GFRA2, VSIR, GADD45B, IRF7, XAB2, ATF3, NOTCH1

Column: 12967_2017_1252_MOESM2_ESM.xlsx-Table_S5_Gene_Sets_AML-NR-Unnamed_39
Caption: was performed. Cell suspensions (from viably frozen cell suspensions) were stained as previously described [**2**]  Additional file 2. Supplemental tables
Genes (65): DOK2, C5AR1, MTA1, SRCAP, NEURL1, NOTCH1, TPD52L1, FIBP, AP3D1, HSF1, SASH3, IRF7, VEGFA, ICAM1, CYFIP1, NR4A3, G6PD, INPPL1, PLA2G2F, HCK, ARAF, TNFAIP3, IL15RA, KLF10, BAG1, MARK4, GPX1, EIF4EBP1, ILK, TGFB1, MAP3K6, GAB2, JUNB, ARID5A, PYCARD, ATF3, PLK2, STK11, LILRB1, MAPK3, RASGRP4, GADD45B, SNAI1, PIK3R6, SMARCD3, CD4, ATP6AP1, SMARCA4, MTHFR, SEMA4A, SERPINA1, NR4A2, NPVF, ADRM1, SREBF1, ENG, RANGRF, GAS6, GRINA, MYH9, LGALS1, GNB2, TBC1D9B, CD300E, THBS1

Column: 12967_2017_1252_MOESM2_ESM.xlsx-Table_S5_Gene_Sets_AML-NR-Unnamed_40
Caption: was performed. Cell suspensions (from viably frozen cell suspensions) were stained as previously described [**2**]  Additional file 2. Supplemental tables
Genes (66): IL10RA, STXBP2, TBC1D9B, GAS6, ZFHX3, MYO1F, PYCARD, GFRA2, CRLF2, CSK, SMARCD2, PDE4B, NOTCH1, FURIN, P2RX1, SERPINA4, ATP6AP1, SMARCD3, BMP3, TPD52L1, GRN, WDTC1, ITGAM, RUVBL2, LGALS9, CEBPB, CD300C, JAK3, PRELID1, AP3D1, CHCHD2, HMBS, ICAM1, HMOX1, MAPK3, HIP1, MAP3K6, CD4, CD151, VEGFA, ASGR2, SMARCA4, IRF7, SOCS3, ATF3, CTSB, HCK, UNC119, DDIT4, TIAM1, GNG3, HPS1, PLK2, THBS1, GRINA, INPPL1, DOT1L, CD14, MYO1G, IRS2, ANKS1A, RBCK1, TGFB1, SRF, MFN2, LGALS3BP

Column: 12967_2017_1252_MOESM2_ESM.xlsx-Table_S5_Gene_Sets_AML-NR-Unnamed_41
Caption: was performed. Cell suspensions (from viably frozen cell suspensions) were stained as previously described [**2**]  Additional file 2. Supplemental tables
Genes (66): TFEB, PRELID1, PYCARD, GPX1, TGFB1, ZFHX3, STX11, MYO9B, RNF152, MUC1, LAMP1, CSF1R, SIK1, SMARCD3, CEBPB, SMARCA4, LGALS9, ADRM1, UNC13D, GFRA2, HMOX1, JAK3, TIAM1, TNFAIP3, ATF3, RHOC, TBC1D2B, PKN1, SNAI1, BAG1, CXCR4, SPI1, UBE2S, GAS6, ARID5A, GAB2, CXCL2, TRIO, RASGRP4, STK11, STXBP2, MYD88, JUNB, IRS2, PTGIR, POU2F2, ENG, IL10RA, THBS1, NOTCH1, HCK, CDKN1A, AVPI1, VSIG4, SASH1, PLD2, CD14, AP1M1, OSM, SLC26A6, SASH3, NFKBIA, LILRB4, NPVF, NR4A2, ZFP36L2

Column: 12967_2017_1252_MOESM2_ESM.xlsx-Table_S5_Gene_Sets_AML-NR-Unnamed_42
Caption: was performed. Cell suspensions (from viably frozen cell suspensions) were stained as previously described [**2**]  Additional file 2. Supplemental tables
Genes (63): PACSIN2, JMJD6, IRF5, PRELID1, LPAR3, OSM, THBS1, CDKN1A, RUVBL2, C5AR1, MUC1, UBE2L6, CSF1R, MYO1F, SIGLEC9, CD300C, CFP, RELT, CYC1, BCL3, SUMO3, BAG1, SREBF1, SLC38A2, MAFB, HPS1, ATP6V1F, SCO2, ATP6V0B, PLA2G2F, TGFB1, SASH1, IRS2, ZFHX3, NOTCH1, ARHGAP1, NEURL1, MAPKAPK3, NR4A3, ADRM1, GAS6, PIK3R6, JUND, HMOX1, SRF, HIP1, BMP3, GLUL, HCK, TNFAIP3, LILRB4, SNX33, SOCS3, STK11, SNAI1, GPX1, MYD88, IGFBP4, GFRA2, MAPK3, VEGFA, JUNB, NLRP4

Column: 12967_2017_1252_MOESM2_ESM.xlsx-Table_S5_Gene_Sets_AML-NR-Unnamed_43
Caption: was performed. Cell suspensions (from viably frozen cell suspensions) were stained as previously described [**2**]  Additional file 2. Supplemental tables
Genes (70): PIK3R6, PLD2, G6PD, SIK1, INPPL1, TWF2, VSIR, STXBP2, PIP5K1C, PLXNB2, CD300E, VSIG4, NOCT, ICOSLG, PPP1R9B, SEMA4A, DUSP1, CD4, EXOC7, STK11, HIP1, CEBPB, STX11, MUC1, TIAM1, CSK, ATP6AP1, JUND, DEFB118, CDKN1A, DOT1L, GNG3, LAT2, MYD88, RPS6KA4, NR4A1, LGALS9, CTSA, TBC1D2B, UNC13D, SNAI1, GAS6, FAM20C, HBEGF, HCK, MAPK7, PIK3R5, TP53INP2, DOK2, TNFAIP3, LILRB1, ATF3, RELT, BMP3, SPI1, TRIO, MKNK2, ADRM1, BCL3, PTPRE, PTGIR, SREBF1, THBS1, GADD45B, GPX1, TYK2, ARHGAP4, PIM1, SOCS3, TESC

Column: 12967_2017_1252_MOESM2_ESM.xlsx-Table_S5_Gene_Sets_AML-NR-Unnamed_44
Caption: was performed. Cell suspensions (from viably frozen cell suspensions) were stained as previously described [**2**]  Additional file 2. Supplemental tables
Genes (72): PER1, IRF5, MAPKAPK3, RUVBL2, VSIG4, TPD52L1, RARA, MYD88, PDLIM7, PLK2, TFPT, SNAI1, SPI1, MAFB, CDKN1A, SIK1, HSF1, IL11, ZFP36, GAB2, MKNK2, CSRNP1, PLXNB2, NCSTN, ZMIZ1, STX10, VSIR, DOT1L, NOTCH1, ICOSLG, ADRM1, TPT1, PAPSS2, DUSP2, RCC2, ARRB2, MAP2K2, PKN1, HCK, JMJD6, PHKG2, C5AR1, RAB13, PIK3R6, BID, PDE4B, MTA1, IER3, GLUL, CSK, BCL3, CXCL2, SIGLEC9, MUC1, SOCS3, JUNB, KLF10, GADD45B, G6PD, TIAM1, NR4A2, NAIF1, PKM, SASH3, UNC13D, AVPI1, HMOX1, PLXND1, BAG1, RPS6KA4, IRS2, AP3D1

Column: 12967_2017_1252_MOESM2_ESM.xlsx-Table_S5_Gene_Sets_AML-NR-Unnamed_45
Caption: was performed. Cell suspensions (from viably frozen cell suspensions) were stained as previously described [**2**]  Additional file 2. Supplemental tables
Genes (67): SSH1, SREBF1, NTSR1, PLSCR3, COTL1, SNAI1, EXOC7, AGTRAP, LPAR3, TFE3, G6PD, TGFB1, PYCARD, STK11, DOT1L, RUVBL2, MUC1, CD4, ADAM15, HK1, RELT, TPT1, PKN1, IL15RA, JAK3, RCC2, PLEC, MKNK2, GNG3, JUND, PLA2G2F, CNP, PLD2, TESC, AVPI1, CEBPB, PIN1, DLL1, QSOX1, PPP1R9B, DEFB118, NR4A1, PLAUR, SASH1, PDE4B, VSIG4, CXCL2, RPS6KA4, ICOSLG, GAS6, LILRB1, P2RX1, MYD88, PPP1CA, MAP3K6, MYO1G, HMOX1, GFRA2, GAK, ARID5A, CLTB, MAP2K3, NEURL1, CSK, PLK2, ATP6AP1, BCL3

Column: 12967_2017_1252_MOESM2_ESM.xlsx-Table_S5_Gene_Sets_AML-NR-Unnamed_46
Caption: was performed. Cell suspensions (from viably frozen cell suspensions) were stained as previously described [**2**]  Additional file 2. Supplemental tables
Genes (67): GORASP1, OSM, ATP6AP1, TFE3, HK1, STXBP2, MTCL2, PKN1, ARID5A, LGALS1, CD14, VPS11, ATF3, RPS6KA4, MAP2K7, OSCAR, GAS6, CUEDC2, EPN1, PIK3R5, HSF1, PLAUR, VEGFA, SIGLEC9, PER1, THBS1, TFPT, SRF, C5AR1, RAB13, NAIF1, CXCL2, SREBF1, GADD45B, DOT1L, RARA, BID, LILRB1, MYH9, SASH3, AVPI1, RELT, SOCS3, TBC1D9B, NR4A3, MAPK3, STK11, CEBPB, VSIR, TGFB1, MAPKAPK3, PIP5K1C, NOTCH1, BMP3, GFRA2, MKNK2, COMT, IRF7, NR1H2, NOCT, GAB2, TIAM1, LY6E, MYD88, MUC1, JUNB, ADRM1

Column: 12967_2017_1252_MOESM2_ESM.xlsx-Table_S5_Gene_Sets_AML-NR-Unnamed_47
Caption: was performed. Cell suspensions (from viably frozen cell suspensions) were stained as previously described [**2**]  Additional file 2. Supplemental tables
Genes (69): TPD52L1, LGALS9, STK11, MUC1, LAMP1, THBS1, NCSTN, PIK3R5, ILK, BAG1, NEURL1, MTA1, TGFB1, GNG3, SASH1, SRF, CEBPB, BID, MYH9, ZC3H3, ZFP36L2, PLSCR3, BSG, SPI1, BMP3, PLK2, PER1, ICAM1, SOCS3, VEGFA, HMOX1, TFE3, DDIT4, MAPK3, PIN1, TNFAIP3, MAP3K6, NDP, JAK3, IRS2, WDTC1, HPS1, SASH3, GAS6, GFRA2, PLXNA2, PLD2, RELT, MYD88, KLF10, OSM, PRELID1, ATP6AP1, CD300C, LRRK1, CD4, IL15RA, CYFIP1, CFP, UNC13D, ENO1, USF1, JUND, NTSR1, ITGAM, ADAM15, HSF1, EIF4EBP1, MAP2K2

Column: 12967_2017_1252_MOESM2_ESM.xlsx-Table_S5_Gene_Sets_AML-NR-Unnamed_48
Caption: was performed. Cell suspensions (from viably frozen cell suspensions) were stained as previously described [**2**]  Additional file 2. Supplemental tables
Genes (61): TGFB1, GAB2, UNC13D, ADAMTSL4, PRELID1, DDIT4, MAPK3, LPAR3, VSIR, TNFAIP3, USF2, WAS, DGAT1, PPP2R1A, PLAUR, BID, SNAI1, KLF10, PTPRE, THBS1, GAS6, CD14, DLL1, CD4, STK11, PIK3R5, RPS6KA4, HCFC1, EPN1, ZC3H3, RUVBL2, MTA1, GAK, NR4A1, OSM, INPPL1, GADD45B, BAG1, SPI1, PIN1, NFKBIA, HMOX1, RARA, VEGFA, BCL3, IER3, JMJD6, MAPK7, MAP2K3, PIP5K1C, BMP3, GPS1, NR4A3, RELT, MYO9B, TRPV4, TBC1D1, RNF152, RGL1, TPD52L1, HMBS

Column: 12967_2017_1252_MOESM2_ESM.xlsx-Table_S5_Gene_Sets_AML-NR-Unnamed_49
Caption: was performed. Cell suspensions (from viably frozen cell suspensions) were stained as previously described [**2**]  Additional file 2. Supplemental tables
Genes (64): PIM1, SNX33, TIAM1, THBS1, ATP6V1F, CDKN1A, RUVBL2, IL10RA, TBC1D1, HERPUD1, LPAR3, TYK2, GAS6, LGALS9, PPP1R9B, CD4, HSF1, ICAM1, RNF152, CYFIP1, KLF10, CIAO3, BAG1, STK11, VEGFA, SLC25A19, RASGRP4, VSIR, TGFB1, BCL3, BMP3, WBP2, CD14, TBC1D9B, TPD52L1, SREBF1, P2RX1, CXCR4, MAP2K7, SPI1, PIK3R6, SOCS3, NFKBIA, RARA, JAK3, DOT1L, G0S2, SASH1, LGALS3BP, LAT2, MYD88, PLK2, SEMA4A, LILRB1, POLR2E, HCK, BID, UNC119, IER3, NR4A1, RAB13, SGSM3, SERPINA1, SIK1
